Paper: PMC9481549 (part 1 of 8)
Source: Rummagene, which extracts columns of genes from supplementary tables. Genes are given as human symbols even where the study used another organism, and not in the table's order.

Column: 41598_2022_19958_MOESM2_ESM.xlsx-9_Metascape_annotation-Gene_Symbol; 41598_2022_19958_MOESM1_ESM.xlsx-8_DA_coding_RNAs-Hsa_Gene_symbol
Caption: and reproductive structure development as well as developmental process involved in reproduction. Supplementary data **S2**  Supplementary Information 2
Genes (502): ABCC1, ABHD14A, ABHD17C, ABO, ACADM, ACKR4, ACOT1, ACSL4, ACSM1, ADAM15, ADAMTS1, ADAMTS14, ADAMTSL1, ADAMTSL5, ADARB1, ADCY9, ADSS1, AGPAT5, AHNAK2, AKNA, AKR1C1, ALDH1L1, ALDH3B1, ALDOB, AMN, AMPD3, ANGPTL2, ANKRD28, ANKRD33B, ANO7, ANXA3, ANXA8, AOPEP, AOX1, AP2A1, APOA1, APOBR, AQP1, ARHGAP27, ARHGAP30, ARHGAP39, ARHGAP4, ARHGAP45, ARL4C, ARL5A, ARNT2, ASCC2, ASL, ATL2, ATP10B, ATP13A3, ATP1B1, ATP6V0A4, BBOX1, BCL2L11, BNIP3, BRIP1, BTBD3, C16orf96, C1QA, C1QB, C1QC, C2CD2L, C7orf57, C9orf40, CADM4, CASK, CASP2, CAV1, CAV2, CCDC13, CCDC17, CCDC180, CCDC40, CCL28, CCN2, CD200, CD4, CD55, CD74, CD96, CDC25B, CDCA4, CDCA7, CDH23, CDK19, CDON, CEBPD, CERK, CES1, CES3, CFAP157, CFAP45, CFAP46, CFAP65, CHD5, CHGA, CHIT1, CHST15, CIC, CIITA, CIMIP5, CITED1, CKMT1A, CKS1B, CLCF1, CLPB, CNOT2, COL4A1, COL4A2, CORO1A, CREG2, CSF1, CSF1R, CTH, CTNS, CTSW, CTSZ, CTTN, CXCL8, CXCR4, CYP26A1, CYP4A11, CYTH4, DACT1, DARS1, DCHS1, DCLK1, DDX52, DEFB1, DENND1A, DEPP1, DLG5, DLL4, DMBT1, DNAAF1, DNAH1, DOCK8, DPYSL5, DRC7, DUOX1, DUSP4, DUSP6, DUSP9, EFNA5, EGF, EGLN3, EIF1B, ELOVL2, ELOVL6, ELOVL7, ENDOD1, ENG, ENGASE, ENPP3, ENTREP1, EPHA7, EPHB4, EPHB6, ETV5, F5, FADS1, FADS2, FAM107A, FAM13A, FAM167A, FAM229A, FAM3C, FAM53B, FAM78A, FANCM, FAP, FBLN1, FBXL16, FBXO32, FCAMR, FERMT3, FGF12, FGF7, FGF9, FHAD1, FHL1, FIGNL1, FLVCR2, FNDC3B, FOSL2, FRAS1, FREM1, FSCN1, FURIN, FUT2, FXYD4, FXYD5, GABRP, GADD45A, GAK, GALNS, GALNT11, GALNT4, GAS2L2, GCNT2, GGT7, GJB3, GJB4, GLCCI1, GM2A, GMNN, GNAO1, GPAT3, GPR153, GPR35, GPR68, GPRIN3, GPX7, GRK5, GRN, GRXCR2, GSDMC, GSTK1, GSTP1, GYS1, H4C1, H6PD, HCAR2, HERC6, HES1, HIVEP3, HLA-A, HLA-B, HLA-DQA1, HLA-G, HMGB3, HOPX, HPGD, HRCT1, HSD11B2, HYAL4, ID2, IFI6, IFT140, IGFBP1, IL2RB, IL4R, INPP5D, INPPL1, INSIG2, ITGA2B, ITGB5, ITPR1, KANK1, KATNIP, KBTBD11, KCNMA1, KCNN2, KCTD1, KIF21B, KIF24, KLHL13, KLHL14, KLHL15, KRT35, KRT78, LAMB1, LCN1, LCN15, LHFPL2, LIF, LOC100129098, LRG1, LRP1, LRP8, LRRC31, LRRC71, LSP1, LY6G6C, MAGEE2, MAN2B1, MAP1A, MAP3K21, MAPK13, MAPKAPK3, MARCHF5, MAST2, MAST3, MATN2, MB21D2, MBP, MCTP2, MDK, MEX3A, MGST1, MMD, MME, MPC1, MROH1, MSX2, MUC3A, MUC5B, MX2, MYO1F, MYO1G, MYO3B, NAAA, NAV1, NAV2, NEDD1, NEDD9, NEURL1B, NFIL3, NLRC3, NME1, NOS3, NR2F2, NR4A1, NR4A2, NR4A3, NREP, NRM, NSG1, NT5C1A, NUP210, OAS1, OAS3, OGDHL, OLFM4, OS9, OTOA, PAQR5, PARP10, PAX2, PC, PCTP, PDE3A, PDE5A, PDGFC, PDIA5, PDZD2, PECR, PER1, PEX11A, PFKP, PHGDH, PHLDB2, PHYHIPL, PI3, PLCB2, PLCE1, PLCH2, PLIN2, PLK3, PLPP1, PLPPR2, PML, PODN, POR, PPARGC1A, PPP1R16B, PPP1R18, PREX1, PREX2, PRKCD, PRMT2IP, PROK2, PSCA, PSTPIP1, PTGER2, PTGR1, PTGS2, PTK2B, PTPRD, PTPRU, PVALB, RAB11FIP5, RAB27A, RAB3B, RAI14, RARRES1, RASAL3, RASGRF2, RASSF2, RBBP7, RBP4, RCC1, RCN2, RFLNB, RFX2, RGS2, RGS9BP, RMI1, RND1, ROGDI, RSPH3, RTN4RL1, RUNX3, RYR3, S100A9, S100G, SAMHD1, SAXO2, SAXO4, SCNN1A, SEMA3C, SEMA4A, SEMA4B, SERPINA1, SHANK2, SHC3, SHF, SHISA2, SIDT1, SIPA1, SLC19A3, SLC22A3, SLC24A4, SLC29A1, SLC29A4, SLC2A1, SLC36A2, SLC38A1, SLC40A1, SLC41A1, SLC43A2, SLC46A2, SLC5A6, SLC7A4, SLC9A4, SLCO2B1, SLCO4A1, SLIT3, SMAP2, SMARCA1, SMIM10L2A, SMPD1, SMPD3, SOCS2, SOCS3, SOX4, SPARC, SPRY2, SRD5A1, ST3GAL4, STEAP3, STK10, STMN1, SULF2, SUMF1, SWAP70, SYNGAP1, SYNJ2, TAP1, TFCP2L1, TFPI2, THOC7, TIMM9, TIMP1, TIMP3, TLE2, TLL1, TLN1, TM7SF3, TMBIM1, TMCO4, TMEM213, TMEM229A, TMEM229B, TMEM86A, TMPRSS6, TMSB10, TNFRSF11A, TNFRSF12A, TNFRSF1B, TNIP1, TNS1, TRAF3, TRPV3, TSPAN11, TSPAN13, TTC34, TUBB, TYK2, VASH1, VCAN, VLDLR, VSIR, WDFY4, WFS1, WIPF3, WIPI1, WNT5A, WNT7B, WWTR1, XIRP1, XPOT, ZBTB10, ZC3H12D, ZNF146, ZNF185, ZNF286A, ZNF300, ZNF697, ZNF711, ZNF750

Column: 41598_2022_19958_MOESM2_ESM.xlsx-10_Metascape_membership-Gene_Symbol
Caption: and reproductive structure development as well as developmental process involved in reproduction. Supplementary data **S2**  Supplementary Information 2
Genes (194): ABCC1, ACKR4, ACOT1, ACSL4, ADAMTS1, ADCY9, AGPAT5, AKR1C1, ALDH3B1, AMPD3, ANXA3, AP2A1, APOA1, AQP1, ARHGAP45, ARNT2, ATP6V0A4, BCL2L11, C1QA, C1QB, C1QC, CASP2, CAV1, CAV2, CCDC40, CCL28, CCN2, CD200, CD4, CD55, CD74, CD96, CDH23, CDON, CEBPD, CES1, CHGA, CHIT1, CIITA, CITED1, CLCF1, CNOT2, COL4A1, COL4A2, CORO1A, CSF1, CSF1R, CTSZ, CXCL8, CXCR4, DACT1, DCHS1, DEFB1, DLG5, DLL4, DMBT1, DNAAF1, DUSP4, DUSP6, EGF, ENG, ENPP3, EPHA7, EPHB4, FAP, FBLN1, FBXL16, FBXO32, FGF7, FGF9, FOSL2, FRAS1, FSCN1, FURIN, GALNS, GJB3, GM2A, GNAO1, GPR35, GRN, GRXCR2, GSTK1, GSTP1, H4C1, HCAR2, HERC6, HES1, HLA-A, HLA-B, HLA-DQA1, HLA-G, HOPX, HPGD, HSD11B2, ID2, IFI6, IFT140, IL2RB, IL4R, INPP5D, INPPL1, INSIG2, ITGB5, ITPR1, KANK1, KLHL13, KRT35, LAMB1, LIF, LRG1, LRP1, MAN2B1, MAPK13, MAPKAPK3, MBP, MDK, MGST1, MME, MSX2, MUC3A, MUC5B, MX2, MYO1G, MYO3B, NFIL3, NLRC3, NOS3, NR2F2, NR4A1, NR4A3, NUP210, OAS1, OAS3, OLFM4, PAX2, PDGFC, PHGDH, PI3, PLCB2, PML, PPARGC1A, PPP1R16B, PREX1, PRKCD, PROK2, PSTPIP1, PTGER2, PTGR1, PTGS2, PTK2B, RAB27A, RBP4, RGS2, ROGDI, RUNX3, RYR3, S100A9, SAMHD1, SEMA3C, SEMA4A, SERPINA1, SHC3, SIPA1, SLC2A1, SLC38A1, SLC40A1, SLC46A2, SLC9A4, SLIT3, SMPD3, SOCS2, SOCS3, SOX4, SPRY2, SRD5A1, STK10, SULF2, SWAP70, TAP1, TFCP2L1, TIMP1, TMBIM1, TNFRSF11A, TNFRSF12A, TNFRSF1B, TRAF3, TUBB, TYK2, VASH1, WIPF3, WIPI1, WNT5A, WNT7B, WWTR1

Column: 41598_2022_19958_MOESM4_ESM.xlsx-5_miRNA_GO_genes_summary-Target_genes
Caption: least 50% of the miRNAs in the UF are packed in uEVs (Supplementary data **S4**)  Supplementary Information 4
Genes (99): ACSL4, ACVR1, ACVR2B, AMOT, APBA2, AR, ATP7A, BCL11B, BCL2, BCL2L11, BMP2, BMPR1A, C2CD3, CHD8, CITED2, CUL3, DDX17, DDX5, DSC3, EDNRA, EIF4E2, FLVCR1, FOXA1, FOXP1, FOXP2, GATA3, GHR, GIGYF2, GJA1, GLI3, GNA12, GNA13, GNAQ, GRIN2B, HHEX, HINFP, INPP5K, JAG2, JUNB, KLF1, KLF9, MAFG, MAP2K6, MAPK9, MECOM, MECP2, MMUT, MTSS1, MYB, MYH10, NCKAP1, NOG, NOTCH2, NR2F2, NR4A2, P2RX4, PDGFRA, PIK3CB, PRDM1, PTCH1, PTEN, PTGS2, PYGO1, PYGO2, RC3H2, RDH10, RPGRIP1L, RUNX1, SEPTIN7, SERP1, SIRT1, SLC25A36, SLC6A1, SLC8A1, SMAD2, SMAD4, SOCS2, SOD2, SOX5, SOX6, SP3, SRC, SRF, STIL, TANC2, TET2, TMEM100, TMTC3, TOP1, TSHZ3, UBE2A, UBR3, USP9X, VEGFA, WDPCP, WDTC1, YY1, ZBTB18, ZFAND5

Column: 41598_2022_19958_MOESM4_ESM.xlsx-5_miRNA_GO_genes_summary-Gene_Ensembl_id
Caption: least 50% of the miRNAs in the UF are packed in uEVs (Supplementary data **S4**)  Supplementary Information 4
Genes (98): ACSL4, ACVR1, ACVR2B, AMOT, APBA2, AR, ATP7A, BCL11B, BCL2, BCL2L11, BMP2, BMPR1A, C2CD3, CHD8, CITED2, CUL3, DDX17, DDX5, DSC3, EDNRA, EIF4E2, FLVCR1, FOXA1, FOXP1, FOXP2, GATA3, GHR, GIGYF2, GJA1, GLI3, GNA12, GNA13, GNAQ, GRIN2B, HHEX, HINFP, INPP5K, JAG2, JUNB, KLF1, KLF9, MAFG, MAP2K6, MAPK9, MECOM, MECP2, MMUT, MTSS1, MYB, MYH10, NCKAP1, NOG, NOTCH2, NR2F2, NR4A2, P2RX4, PDGFRA, PIK3CB, PRDM1, PTCH1, PTEN, PTGS2, PYGO1, PYGO2, RC3H2, RDH10, RPGRIP1L, RUNX1, SEPTIN7, SERP1, SIRT1, SLC25A36, SLC6A1, SLC8A1, SMAD2, SMAD4, SOCS2, SOX5, SOX6, SP3, SRC, SRF, STIL, TANC2, TET2, TMEM100, TMTC3, TOP1, TSHZ3, UBE2A, UBR3, USP9X, VEGFA, WDPCP, WDTC1, YY1, ZBTB18, ZFAND5

Column: 41598_2022_19958_MOESM4_ESM.xlsx-6_All_mRNA_EVs_vs_All_embryo-1439_Elements_only_in_EV_coding
Caption: least 50% of the miRNAs in the UF are packed in uEVs (Supplementary data **S4**)  Supplementary Information 4
Genes (1232): A1BG, ABCA6, ABCA9, ABCC8, ABCC9, ABHD15, ABI3, ABLIM2, ABO, ACE, ACKR4, ACSM3, ACVR1C, ADAM15, ADAM23, ADAM28, ADAMTS14, ADAMTS16, ADAMTS5, ADAMTSL1, ADAMTSL5, ADCY2, ADCY7, ADGB, ADGRB1, ADORA1, ADRA2A, ADRA2C, ADSS1, AFF2, AFF3, AGBL4, AGMAT, AGR2, AGR3, AK1, AK8, AK9, AKAP14, AKAP6, AKR1C3, AKT3, ALB, ALDH1A3, ALDH3B1, ALPL, AMER2, ANGPTL2, ANGPTL3, ANKAR, ANKDD1B, ANKFN1, ANKMY1, ANKRD45, ANKRD6, ANKRD66, ANKUB1, ANO1, ANOS1, ANTXR1, ANXA13, AOAH, AOC1, AOX1, APBB1IP, APOBEC4, APOBR, APOD, APOL6, AQP1, AQP4, AQP9, ARAP3, ARHGAP25, ARHGAP30, ARHGAP33, ARHGAP4, ARHGAP45, ARHGEF33, ARHGEF37, ARHGEF6, ARMC12, ARMC3, ARMCX1, ARMCX2, ARMH1, ARNT2, ARSL, ASB14, ASB4, ASTN1, ATF3, ATP13A4, ATP2B2, ATP2B3, ATP8A2, ATP8B4, AXL, B3GALT1, B3GNT5, B3GNT8, B4GALNT2, B4GALNT4, B9D2, BANK1, BARX2, BATF2, BBOF1, BCL11B, BCL2L14, BEND5, BGN, BHLHA15, BIK, BLVRA, BPIFC, BSN, BST2, BTG4, C1QA, C1QB, C1QC, C1QTNF12, C1R, C3AR1, C4BPA, C6, CA11, CA8, CABCOCO1, CACNG4, CAMK1, CAMK1D, CAMK1G, CAMKK2, CAPS2, CAPSL, CARD14, CARD9, CARNS1, CASP4, CASZ1, CATIP, CATSPERB, CATSPERE, CAV1, CAVIN1, CCDC13, CCDC141, CCDC146, CCDC148, CCDC157, CCDC159, CCDC169, CCDC17, CCDC170, CCDC172, CCDC181, CCDC187, CCDC190, CCDC30, CCDC33, CCDC39, CCDC40, CCDC60, CCDC78, CCDC80, CCDC81, CCDC92, CCL15, CCL4, CCL5, CCL8, CCR5, CCSER1, CD2, CD200, CD244, CD247, CD37, CD3D, CD3G, CD53, CD7, CD80, CD83, CD84, CD8A, CD93, CD96, CDA, CDC20B, CDH23, CDHR3, CDHR4, CDKL2, CDRT4, CERK, CERKL, CES2, CES3, CFAP100, CFAP119, CFAP126, CFAP144, CFAP157, CFAP161, CFAP184, CFAP251, CFAP263, CFAP299, CFAP43, CFAP45, CFAP46, CFAP47, CFAP52, CFAP53, CFAP58, CFAP61, CFAP65, CFAP70, CFAP73, CFAP74, CFAP77, CFAP91, CFAP92, CFAP99, CFB, CFD, CFP, CHGA, CHIT1, CHL1, CHRDL1, CHST15, CIB2, CIBAR2, CIITA, CIMIP2C, CLCF1, CLDN10, CLDN2, CLDN23, CLEC20A, CLIC5, CLIC6, CLNK, CMPK2, CNN1, CNTLN, COL17A1, COL5A2, COL6A2, COL6A3, CPQ, CRACD, CRACR2A, CRACR2B, CRB2, CREB5, CREG2, CRISPLD2, CROCC2, CRYAB, CSF1, CSF1R, CSF2RB, CSGALNACT1, CSRNP3, CTSE, CTSS, CTSW, CTXN1, CX3CR1, CXCL1, CXCL17, CXCL8, CXCL9, CXCR2, CXCR6, CXXC4, CYBB, CYFIP2, CYS1, CYTH4, DACH1, DAPK2, DAW1, DBNDD1, DCDC2, DCN, DDAH1, DDO, DENND1C, DEPP1, DEUP1, DGKG, DHX58, DLG2, DLL4, DMPK, DMTN, DNAAF1, DNAAF11, DNAAF3, DNAAF4, DNAAF6, DNAH1, DNAH10, DNAH3, DNAH6, DNAI1, DNAI2, DNAI3, DNAI4, DNAI7, DNAJB13, DNALI1, DNER, DOCK10, DOCK2, DPP4, DPT, DPYSL3, DQX1, DRAXIN, DRC1, DRC10, DRC11, DRC12, DRC2, DRC3, DRC5, DRC7, DRC8, DRC9, DSCAML1, DSE, DTX1, DTX3, DUOX1, DUOXA1, DUSP22, DUSP26, DUSP4, DYDC2, DYNC2LI1, DYNLRB2, DYNLT2B, DYNLT4, DYNLT5, DYRK3, DZANK1, DZIP1L, EBF4, ECM2, EFCAB10, EFCAB12, EFCAB6, EFEMP1, EFHB, EFHC2, EFHD1, EFR3B, EGF, EGR2, EGR3, EHD2, EHF, ELAPOR1, ELF5, ELMOD1, EMP1, EMX2, ENG, ENKD1, ENKUR, ENO4, ENOX1, ENTPD1, ENTPD2, EPDR1, EPHA2, EPHA7, EPSTI1, ERAP1, ERICH2, ERICH3, ERICH6, ESR1, EVA1C, EVI2A, EVI2B, EYA2, F5, FADS6, FAM124A, FAM124B, FAM171A2, FAM174B, FAM181A, FAM184A, FAM20A, FAM20C, FAM216B, FAM227A, FAM229B, FAM78A, FAM81B, FANCD2OS, FANK1, FAP, FBLN5, FBLN7, FBP2, FBXL13, FBXL2, FBXO15, FBXO16, FBXO2, FBXO36, FCAMR, FCER1G, FCMR, FER1L6, FERMT3, FFAR4, FGD1, FGD2, FGF12, FGF7, FGF9, FGFRL1, FGL2, FGR, FHAD1, FHL1, FILIP1, FLACC1, FLI1, FLT3LG, FMNL1, FMO3, FN3K, FNDC1, FOSB, FOXA1, FOXN4, FOXQ1, FOXS1, FRMD4A, FRRS1L, FSIP1, FSTL4, FUZ, FXYD2, FXYD3, FXYD5, FXYD6, FYN, FZD1, GABBR1, GALNT18, GALNT6, GARIN5A, GAS2L2, GCNT3, GCNT4, GDF7, GHDC, GIMAP6, GIMAP8, GJB5, GJB7, GLI2, GMFG, GNA14, GNAL, GNAO1, GNAZ, GNG11, GNG2, GNLY, GPR135, GPR15, GPR152, GPR176, GPR34, GPR35, GPR68, GPR82, GPRASP3, GPRC5B, GPSM3, GPX7, GRAP2, GRIK1, GRK4, GRPR, GRXCR2, GSAP, GSDMD, GYG2, GZMA, GZMB, HACD1, HAS3, HAVCR2, HBA2, HCAR2, HCST, HDAC11, HDAC9, HECTD2, HELZ2, HERC5, HERC6, HES4, HEY1, HEYL, HID1, HIVEP3, HOATZ, HOPX, HOXA2, HOXA3, HOXA4, HOXA5, HOXB5, HOXB7, HOXB8, HOXB9, HOXC4, HPCAL4, HPGD, HRCT1, HRH1, HS3ST1, HS3ST6, HSBP1L1, HSD11B1, HSH2D, HSPB8, HYAL4, ICA1L, ICAM1, IFI44, IFI44L, IFIH1, IFIT3, IFNAR2, IFNE, IFT81, IGFBP1, IGFBP5, IGSF11, IGSF5, IKZF1, IKZF2, IKZF3, IL10RA, IL17RC, IL18R1, IL1R1, IL1RAP, IL2RB, IL2RG, IL36G, IL36R, IL7, INHBA, INHBB, INPP5D, IPCEF1, IQCH, IQCN, IRAK1BP1, IRAK3, IRF7, IRF8, ITGA4, ITGAL, ITGAX, ITGB2, ITGB6, ITIH5, ITK, ITPKA, ITPRIPL2, JAG2, JAK3, JAZF1, JHY, KATNAL1, KATNAL2, KCNA3, KCNB2, KCNH3, KCNK2, KCNMA1, KCNN2, KCNN3, KCNS3, KCTD17, KDR, KIAA0319, KIAA1549L, KIAA2012, KIF12, KIF17, KIF19, KIF1A, KIF6, KLC3, KLF15, KLHDC9, KLHL38, KLRB1, KLRD1, KLRK1, KNDC1, KRT222, KRT35, KRT36, KRT78, KRT80, L3HYPDH, LAMA2, LAMA3, LAMA4, LAMC3, LAPTM5, LAT, LAYN, LCA5L, LCK, LCN15, LCP2, LDB2, LDLRAD1, LDLRAD4, LEKR1, LENEP, LGALS3BP, LGR6, LHB, LHX1, LIMD2, LIN7A, LINGO4, LKAAEAR1, LMCD1, LMO2, LPAR5, LRFN3, LRG1, LRP1B, LRP3, LRRC10B, LRRC18, LRRC23, LRRC34, LRRC36, LRRC43, LRRC49, LRRC56, LRRC66, LRRC71, LRRC73, LRRC75A, LRRC8C, LRRIQ1, LRRK1, LSP1, LTF, LY9, LY96, LYPD6, LYPD6B, LZTS1, MAB21L4, MAFB, MAFF, MAGEH1, MAK, MALL, MAN1A1, MAN1C1, MAOA, MAP1B, MAP3K14, MAP3K19, MAP6, MAPK15, MARCHF1, MATN2, MCC, MCUB, MDH1B, ME3, METRN, MFNG, MFSD2A, MGP, MISP, MLKL, MLPH, MMP16, MMP26, MNDA, MOK, MORN1, MORN3, MORN5, MPEG1, MPIG6B, MPPED2, MRC1, MREG, MS4A8, MSRB2, MUC5AC, MX1, MX2, MXRA8, MYB, MYCBPAP, MYCL, MYO15B, MYO1F, MYO3B, MYOM1, MYOZ1, NAALADL1, NAB2, NALF2, NAV1, NBL1, NCALD, NCKAP1L, NDP, NEIL1, NEK10, NELL2, NEURL1, NFIX, NFKBID, NHLRC4, NIBAN1, NKAIN2, NLRC3, NLRC5, NLRP14, NLRX1, NME9, NMNAT3, NOD1, NOS3, NOVA1, NOXA1, NOXO1, NPAS1, NPAS2, NPHP1, NR1D1, NR4A1, NR4A3, NRARP, NRG4, NRGN, NT5C, NT5C1A, NTN4, NUAK1, OAS1, OAS3, OASL, OBSCN, ODAD1, ODAD2, ODAD4, ODAM, OLFM4, OMG, OPN4, OSBPL5, OSCP1, OSMR, OTOA, OTULINL, P2RX7, P3H4, P4HTM, PABPC4L, PACC1, PACRG, PALM, PANX1, PANX2, PAPLN, PAQR6, PARP14, PARP15, PATL2, PAX2, PBLD, PBX3, PCDH19, PCDH7, PCSK5, PCYT1B, PDE3A, PDE3B, PDE8B, PDGFB, PDK4, PDLIM3, PDLIM4, PDZD2, PEBP4, PHLDA2, PHYHIPL, PI3, PID1, PIH1D2, PIK3CD, PIK3CG, PIK3R5, PIK3R6, PIWIL4, PKD1L3, PLA2G2A, PLA2G2C, PLAT, PLCB2, PLCB4, PLD4, PLEK, PLEKHD1, PLEKHG7, PLEKHN1, PLEKHO1, PLEKHS1, PLIN4, PLIN5, PLPPR3, PLSCR4, PLVAP, PLXNA2, PLXNB3, PLXNC1, PNMA3, PNMA8A, POFUT3, PON3, PPP1R14C, PPP1R1B, PPP1R36, PPP1R3G, PPP1R42, PRDM1, PRELP, PREX1, PREX2, PRKAG3, PRKCB, PRKD1, PRKN, PROCR, PROK2, PRR15L, PRR29, PRR5L, PRRG1, PRRG3, PRRT1B, PRSS12, PRSS38, PRXL2C, PSCA, PSD, PSMB8, PSMB9, PSTPIP1, PTGDR, PTGDS, PTGER2, PTGER4, PTP4A3, PTPRB, PTPRC, PTPRCAP, PTPRD, PTPRE, PTPRN2, PTPRU, PVALB, PVRIG, PYROXD2, RAB11FIP3, RAB27B, RAB31, RAB36, RAB7B, RAC2, RAI2, RALYL, RAMP1, RAP1GAP, RAPGEFL1, RARB, RASAL1, RASAL3, RASGRF2, RASSF10, RASSF2, RASSF5, RASSF9, RAVER2, RBMS2, RBP1, RCSD1, RELB, RERG, RET, RETREG1, RFLNA, RFX2, RGCC, RGS14, RGS2, RGS4, RHBG, RHCE, RHOH, RHPN1, RIBC1, RIBC2, RIIAD1, RIMS2, RIPPLY1, RNASE6, RNF122, RNF144A, RNF175, RNF183, RNF186, RNF217, RNF32, RNF39, ROBO2, ROPN1, ROR1, RORB, RORC, ROS1, RPS6KA2, RRAD, RSAD2, RSPH1, RSPH14, RSPH4A, RSPH9, RTL5, RTN4RL1, RTP4, RUNX1, RUNX2, RUNX3, S100A2, S100A4, SAA1, SAMD11, SAMD15, SAMD9, SAMD9L, SARDH, SARM1, SASH3, SAXO2, SAXO4, SCARA3, SCG5, SCN2A, SCN8A, SCRN1, SCUBE2, SDC3, SDCBP2, SEC14L3, SELENBP1, SEMA3B, SEMA3G, SEMA4A, SEMA5A, SEMA6C, SEPTIN1, SERPINA3, SERPINA5, SERPINB10, SERPINB11, SERPINB2, SERPINB5, SERPINB7, SERTAD4, SFMBT2, SFTA2, SGSM1, SH2D1A, SH2D3C, SHC3, SHFL, SKAP1, SLA, SLA2, SLAMF6, SLAMF7, SLC15A1, SLC15A3, SLC16A2, SLC22A3, SLC24A2, SLC24A4, SLC26A3, SLC27A6, SLC29A4, SLC2A9, SLC35D2, SLC35F3, SLC36A4, SLC46A2, SLC4A3, SLC4A4, SLC4A8, SLC6A14, SLC6A20, SLC6A6, SLC7A11, SLC8B1, SLC9A4, SLCO1A2, SLCO4A1, SLFN5, SLIT2, SLIT3, SMIM3, SMKR1, SMOC2, SNED1, SNTN, SOSTDC1, SOX3, SOX6, SP110, SPA17, SPACA9, SPAG16, SPAG17, SPAG6, SPATA17, SPATA18, SPATA6L, SPATS1, SPDEF, SPEF1, SPEF2, SPI1, SPINK5, SPINK7, SPMAP2, SPN, SPNS2, SPOCK2, SPP1, SPRY1, SPTB, SQOR, SRCIN1, SRRM4, SSC5D, SSUH2, ST6GALNAC3, ST6GALNAC4, STAB1, STAC, STARD6, STARD8, STARD9, STAT4, STC2, STK33, STK39, STMND1, STPG1, STX11, SUGCT, SUSD4, SYNE4, SYNGAP1, SYNM, SYT8, TAAR1, TAF9B, TAGAP, TAP2, TAPBPL, TARS3, TBKBP1, TCEAL4, TCFL5, TCP11L1, TEKT1, TEKT2, TEKT3, TENM4, TEX26, TEX52, TEX9, TGFB3, TGFBR2, TGM2, THBS1, THEMIS, THRB, THY1, TIMD4, TIMP3, TLL1, TLR1, TLR6, TLR8, TLX3, TMC4, TMEM140, TMEM176A, TMEM176B, TMEM212, TMEM213, TMEM229B, TMEM232, TMEM42, TMEM44, TMEM8B, TMEM91, TMOD1, TMPRSS11D, TMPRSS4, TMPRSS6, TMT1A, TMTC2, TNFAIP2, TNFRSF18, TNFSF10, TNFSF12, TNFSF13B, TNFSF14, TNNC1, TNNT3, TOGARAM2, TOR4A, TP73, TPPP, TRAT1, TRIM14, TRIM22, TRIM29, TRIM9, TRIP6, TRPM1, TRPM2, TRPM3, TSHZ2, TSNAXIP1, TSPAN11, TSPAN2, TSPAN8, TSPOAP1, TSPYL5, TTC12, TTC22, TTC29, TTLL9, TTN, TYROBP, UBA7, UBASH3B, UBD, UBE2L6, UBE2U, UBXN10, UGGT2, UPK1B, USP18, UST, VAV1, VPS37D, VSIG8, VSIR, VWA3A, VWA3B, WDFY4, WDR27, WDR35, WDR38, WFDC1, WNK3, XAF1, XCL1, XKR5, ZAP70, ZBBX, ZBED2, ZBED3, ZBP1, ZBTB12, ZC3H12D, ZC4H2, ZEB1, ZEB2, ZFP92, ZHX2, ZMAT1, ZMYND12, ZNF185, ZNF214, ZNF385D, ZNF579, ZNF683, ZNF711, ZNF750, ZNF853, ZPBP2

Column: 41598_2022_19958_MOESM4_ESM.xlsx-7_All_mRNA_vs_All_Endom-610_Common_elements_in_AllmRNA_EV_AllmRNA_LE
Caption: least 50% of the miRNAs in the UF are packed in uEVs (Supplementary data **S4**)  Supplementary Information 4
Genes (463): AAAS, ABCA7, ABCC8, ABO, ACOT4, ADAMTS14, ADAMTS16, ADRA2C, ADSS1, AEN, AGBL4, AK8, AKAP14, ALDOB, ALS2CL, AMN, ANKMY1, ANKRD13D, ANKRD37, ANKRD66, ANKUB1, ANO9, ANOS1, ANXA13, AP1S3, AP5B1, AP5S1, APBA3, APOA1, APOL6, AREG, ARG2, ARHGEF19, ARID3A, ARK2C, ARL4D, ARMH1, ARSL, ASB14, ATG9B, ATP10B, ATP13A4, ATP13A5, ATP2B2, AURKAIP1, B3GNT7, B4GALNT3, B4GALNT4, BARX2, BATF2, BCL2L14, BMAL2, BOLA2B, BRAT1, BTG4, C1QTNF12, C2CD4B, CA2, CACNG4, CALML4, CAMK1G, CAPSL, CATIP, CCDC106, CCDC148, CCDC17, CCDC33, CCDC61, CCDC78, CCNA1, CCS, CD7, CDC25A, CDH16, CDHR4, CDRT4, CES3, CFAP119, CFAP144, CFAP157, CFAP161, CFAP299, CFAP410, CFAP73, CFAP77, CFAP91, CFAP99, CFB, CHD5, CHGA, CIBAR2, CIMAP3, CITED1, CLDN2, COA6, COL22A1, CORT, COX14, CPPED1, CRACDL, CRB2, CREG2, CTSE, CTXN1, CYP26A1, CYP2F1, DAW1, DCDC2B, DEFB1, DEUP1, DNAAF1, DNAAF19, DNAAF3, DNAAF5, DNAI1, DNAJB13, DRC12, DRC5, DRC7, DSCAML1, DUSP4, DUSP5, DYNLT2B, DYNLT4, E2F1, E2F7, EFCAB10, EFCAB12, EFHB, EFNA3, ELMOD1, ENKD1, ENO4, EPOR, ERICH2, ERICH6, ESRRG, ETHE1, FADS6, FAM110A, FAM174C, FAM184B, FAM3D, FBXL16, FBXO16, FBXO36, FCAMR, FCGBP, FCMR, FER1L6, FFAR4, FGF12, FGF9, FOLR1, FOXA1, FRMD5, FRRS1, FSD2, FSIP1, FSTL4, FUT1, G0S2, GADD45GIP1, GALE, GALK1, GALNT6, GAS2L2, GGT1, GJB3, GJB4, GJB5, GJB7, GNB1L, GNLY, GPR135, GPR137, GPR152, GPR162, GPR176, GPR68, GPSM1, GPT, GTPBP6, GZMB, H2AC11, H2AC14, H2BC11, H2BC15, H2BC3, H3C3, H4C7, HILPDA, HKDC1, HOXB9, HPCAL4, HRAS, HSD11B1, HSPBP1, HYAL4, IGFBP1, IL15RA, IL1RN, IL36G, IQCH, JADE3, JOSD2, KCNC4, KEL, KIAA0319, KIAA1549L, KIAA2012, KIF12, KIF17, KIF6, KIFC3, KLHL38, KRT35, KRT36, KRT80, KRTCAP3, L1CAM, LCA5L, LHB, LKAAEAR1, LPAR5, LRG1, LRRC10B, LRRC18, LRRC43, LRRC56, LRRC7, LRRC71, LRRC73, LY6G6C, LYPD6B, MAB21L4, MACIR, MAFF, MAP6, MARCHF9, METRN, MFSD12, MFSD2A, MICALL2, MORN1, MORN5, MPV17L, MREG, MRPL2, MRPL36, MRPL44, MRPL55, MRPS12, MRPS28, MS4A8, MSRB1, MTX1, MUC20, MUC6, MYCBPAP, MYH7, MYO19, MYO3B, MYOZ1, NAA80, NAGPA, NAT14, NAT9, NCAPG, NCCRP1, NDUFA11, NECTIN4, NEIL1, NEK8, NEURL1, NFKBIB, NFKBID, NGEF, NKAIN2, NLRP14, NOXA1, NRM, NTMT1, NXT1, ODAD3, OGFOD2, P2RY2, PACRG, PADI1, PAK6, PALM3, PAQR6, PASK, PATL2, PDZD4, PECR, PEX11G, PHYHIPL, PIH1D1, PIP5K1B, PKP1, PLCH2, PLEKHS1, PLPPR2, POC1A, POF1B, POLM, POU5F1, PPP1R14C, PPP1R16A, PPP1R3G, PROK2, PRRT1B, PRSS38, PSAT1, PSCA, PTPRCAP, PTRH1, RAMP1, RASAL1, RBM38, RDH13, RELB, RFLNA, RIMS2, RIPPLY1, RND1, RNF182, RNF223, ROPN1, RPS6KA4, RPUSD3, RRAD, RSPH1, RSPH14, S100A2, SAA1, SCN2A, SCRN2, SDCBP2, SEC14L3, SERPINB2, SERPINB5, SERPINB7, SERTAD1, SETD9, SFTA2, SH2D3A, SH3GL2, SHARPIN, SHC3, SHISA2, SIX1, SLC12A9, SLC15A1, SLC29A4, SLC35E4, SLC36A2, SLC45A4, SLC46A2, SLC4A11, SLC7A5, SLIRP, SLX1A, SMIM22, SMKR1, SMTNL2, SOWAHB, SOX21, SOX9, SPATA24, SPC24, SPEF1, SPINDOC, SPINK2, SPTB, SRCIN1, SRD5A1, SRRM4, SSUH2, STAP2, STYK1, SURF6, SYT8, TBC1D7, TEKT2, TEKT3, TENT5B, TEX26, TEX52, THOC6, TICAM1, TIPE1, TMCC2, TMED1, TMEM102, TMEM138, TMEM184A, TMEM212, TMEM213, TMEM229A, TMEM265, TMEM79, TMEM82, TMEM92, TMPRSS13, TMPRSS4, TMPRSS6, TNFRSF12A, TOGARAM2, TOMM40, TOPAZ1, TOR4A, TP73, TRIM29, TRIM62, TRIM9, TRMT61A, TRPM1, TRPV3, TRPV4, TSNAXIP1, TSPAN8, TTC16, TTC22, TTLL10, TTPA, TTYH2, TUBB2A, TXNRD2, UBE2S, UHRF1, UNC93A, UPK1B, UPK3B, UPP1, VMO1, VPS37D, VPS9D1, VSIG8, VTCN1, WDR54, WHRN, WNT7B, XCL1, XKR5, XKRX, ZBED2, ZBTB8B, ZDBF2, ZDHHC12, ZDHHC24, ZMAT5, ZMYND12, ZMYND19, ZNF367, ZNF446, ZNF513, ZNF653, ZNF683, ZNF787, ZNHIT2, ZPBP2

Column: 41598_2022_19958_MOESM4_ESM.xlsx-7_All_mRNA_vs_All_Endom-391_Elements_only_in_AllmRNA_EV
Caption: least 50% of the miRNAs in the UF are packed in uEVs (Supplementary data **S4**)  Supplementary Information 4
Genes (272): A1BG, ABI3, ABLIM2, ADAP1, ADCY2, ADGRB1, ADORA1, ALDH4A1, ALKBH6, ALKBH7, ANTKMT, AOC1, AQP3, AQP9, ARHGAP33, ART3, ATP2B3, B3GALT6, B9D2, BAD, BBC3, BBOX1, BCS1L, BEND4, BRME1, CA9, CARD9, CATSPERQ, CBLC, CBX2, CCDC24, CCDC60, CCDC85B, CCDC86, CCDC88B, CCNP, CDA, CDC20B, CDK3, CDKN2D, CHCHD10, CIB2, CIDEB, CISD3, CKS2, COMTD1, COPRS, COX7A1, CSTA, CXCL17, CXCL8, CYSRT1, DAPK2, DBNDD1, DLX1, DMTN, DNLZ, DNPH1, DOHH, DUSP23, DUSP9, DYNLT5, ELF5, ENDOG, ENHO, ETV2, EVA1B, EXOSC5, FAAP20, FAM181A, FAM229A, FAM229B, FAM241B, FANCD2OS, FBXO2, FDX2, FDXR, FLYWCH2, FN3K, FOXN4, FOXQ1, FXYD2, FXYD3, GALNT5, GARIN5A, GEMIN7, GPR157, GPRC5A, GRAMD2A, GRHL3, GRK4, GTPBP3, H2AC13, H2AC15, H2AC16, H2AC4, H2BC17, H2BC7, H4C9, HAVCR2, HBA2, HCFC1R1, HDHD3, HGH1, HOXC4, HS3ST6, HSH2D, HYI, IGSF11, INAFM1, IQCN, ITPKA, KATNAL2, KAZALD1, KCNB2, KCNK2, KCTD17, KLF16, KLHDC7A, KLHDC8B, KLHDC9, KLHL25, KRT15, KRT222, LCN15, LDLRAD1, LENEP, LGR6, LHPP, LHX1, LIN7B, LIPE, LSM7, LZTS1, MACROD1, MAP3K10, MAP4K1, MAPK8IP2, MARCHF2, MCM5, MCRIP2, METTL22, METTL26, MISP, MMEL1, MPV17L2, MRPL41, MSRB2, MTFP1, MUC5AC, MUC5B, MYBPC2, MYL6B, MYPOP, NAALADL1, NDUFAF8, NEURL3, NHLRC4, NNAT, NOL12, NOXO1, NPAS1, NR2C2AP, NT5C, NUDT1, NUDT14, NUDT16L1, NUDT22, NUDT8, NXNL2, OLFM4, OPN4, PAM16, PAOX, PAXX, PDF, PDZK1IP1, PGP, PHLDA2, PHLDB3, PI3, PLEKHD1, PLEKHN1, PLIN4, PLIN5, PNMA1, POLD1, POMC, PPP1R14A, PPP1R1B, PPP1R35, PRICKLE3, PRKAG3, PRKAR1B, PROSER3, PRR5, PTPN18, PTRHD1, PVALB, QTRT1, RAB6B, RABEPK, RHBDD3, RHBG, RHOV, RHPN1, RITA1, RNF175, RNF183, RNF208, ROS1, RPP21, RPP25, RPS19BP1, RSPH6A, S100A12, SAC3D1, SAMD10, SARS2, SAXO4, SDF2L1, SEPTIN1, SERPINA5, SERPINB10, SHFL, SIRT6, SLC35F3, SLC39A3, SMPD3, SMUG1, SNAPC2, SOX3, SPATS1, SPINK5, SPMAP2, SPTSSB, SRM, SUSD3, SWSAP1, THAP3, TIMM13, TLX3, TMEM160, TMEM203, TMEM223, TMEM38A, TMEM42, TMEM52, TMPRSS11D, TNFRSF18, TNIP2, TNNC1, TNNT3, TPGS1, TRAPPC6A, TREX1, TRPT1, TSLIG3C, TSPOAP1, TSSC4, TTLL9, UPK1A, WDR83, XIRP1, YBX2, YDJC, ZNF385B, ZNF414, ZNF579, ZNF593, ZNF628, ZNRD2

Column: 41598_2022_19958_MOESM4_ESM.xlsx-7_All_mRNA_vs_All_Endom-45_Common_elements_in_AllmRNA_EV_AllmRNA_GE
Caption: least 50% of the miRNAs in the UF are packed in uEVs (Supplementary data **S4**)  Supplementary Information 4
Genes (38): AQP5, CA11, CENPX, CRYBG2, CYP2S1, DEGS2, DNASE1L2, DRAXIN, EMC9, FBXL12, FBXL15, FGFRL1, FKBP2, FRMD1, GAMT, HOXA4, KCTD14, KRT78, LIPT2, NEURL2, NME1, NRGN, NUPR2, PANX2, PDLIM2, PLEK2, RAC3, SDHAF1, SDR39U1, SLC15A2, SLC16A11, SLC25A22, SLC6A14, TBKBP1, TGFA, TMEM91, VMAC, ZNF524

Column: 41598_2022_19958_MOESM4_ESM.xlsx-7_All_mRNA_vs_All_Endom-14_Common_elements_in_AllmRNA_EV_AllmRNA_GE_AllmRNA_ST
Caption: least 50% of the miRNAs in the UF are packed in uEVs (Supplementary data **S4**)  Supplementary Information 4
Genes (13): BHLHA15, FMO3, IHH, KRT4, MAPK4, PDGFB, PSD, RALYL, RBP1, SLC4A3, TMEM98, ZBTB12, ZNF771

Column: 41598_2022_19958_MOESM4_ESM.xlsx-7_All_mRNA_vs_All_Endom-55_Common_elements_in_AllmRNA_EV_AllmRNA_ST
Caption: least 50% of the miRNAs in the UF are packed in uEVs (Supplementary data **S4**)  Supplementary Information 4
Genes (44): ABHD8, ALDH1A3, ASS1, ATP6V0E2, CA8, CNN1, DHDH, DMPK, DXO, FAM124B, FLT3LG, FLYWCH1, FXYD6, GPSM3, HAS3, HCAR2, HCST, HES4, IGF2, LIMD2, LRFN3, LRRC61, MFNG, MGARP, MYO18A, NOP9, PHLDA3, PLD5, PROCR, PTGDS, PTGS1, PVRIG, RARB, RGS19, SARDH, SELENOM, SH2D3C, SIRT3, SNX21, SPNS2, STC2, TMEM8B, TNFSF12, ZFPM1

Column: 41598_2022_19958_MOESM4_ESM.xlsx-7_All_mRNA_vs_All_Endom-523_Common_elements_in_AllmRNA_EV_AllmRNA_LE_AllmRNA_GE
Caption: least 50% of the miRNAs in the UF are packed in uEVs (Supplementary data **S4**)  Supplementary Information 4
Genes (455): AADAC, ABHD3, ACOT8, ACVR1C, ACYP2, AGR3, AGTRAP, ALKBH4, ANAPC15, ANGPTL3, ANKRD22, ANO7, ANPEP, AP1M2, AP4M1, APOBEC4, APOO, AQP4, ARHGAP8, ARHGEF16, ARHGEF37, ARHGEF38, ARMC2, ARMC3, ATG4D, ATP2C2, ATP6V0A4, ATP8A2, B3GNT8, B4GALNT2, B9D1, BAIAP2L1, BAX, BBOF1, BCAS1, BICDL1, BICDL2, BIK, BNIPL, BPIFC, BSN, BSPRY, BTC, CADM4, CAMSAP3, CAPS, CAPS2, CARD14, CARNS1, CATSPERG, CCDC134, CCDC146, CCDC157, CCDC159, CCDC160, CCDC167, CCDC181, CCDC187, CCDC190, CCDC39, CCDC40, CCDC74B, CCDC81, CD320, CDHR3, CERKL, CES2, CFAP100, CFAP126, CFAP184, CFAP206, CFAP263, CFAP45, CFAP46, CFAP52, CFAP57, CFAP58, CFAP61, CFAP65, CFAP74, CFTR, CHIT1, CHMP4C, CIMAP1B, CIMIP2C, CITED4, CLBA1, CLCF1, CLDN1, CLDN10, CLDN3, CLDN7, CLTRN, CNKSR1, COBL, COMMD5, CORO2A, CPLANE2, CRB3, CROCC2, CRYM, CST6, CX3CR1, DCTPP1, DEDD2, DENND6B, DNAAF11, DNAAF4, DNAAF6, DNAH5, DNAI2, DNAI3, DNAJC12, DNAL4, DNALI1, DNER, DPCD, DQX1, DRC1, DRC10, DRC11, DRC2, DRC4, DUOX1, DUOXA1, DUSP26, DYNC2I2, DYNLRB2, DZANK1, EBP, EFCAB6, EFNA4, EHF, EIF4EBP3, EIPR1, ELF3, ELMO3, EML2, ENGASE, ENKUR, EPDR1, EPHA1, EPN3, EPS8L1, EPS8L2, ERICH3, ESRP2, ESRRA, ETNK2, EXOSC4, EYA2, FABP3, FAM171A2, FAM216B, FAM221A, FAM227A, FAM3B, FAM81A, FAM81B, FANK1, FBP2, FBXO15, FBXW9, FHL2, FMO5, FOXJ1, FOXP4, FRAT2, FRMPD2, FZD10, FZD5, GCHFR, GCNT3, GCNT4, GDPD2, GIPC1, GJB1, GLB1L2, GMNC, GMPR, GNAZ, GPR82, GPRC5C, GPT2, GPX2, GRB7, GRHL1, GRIK1, GRIP1, GRTP1, GRXCR2, H4C11, HARBI1, HMGA1, HMMR, HNF4G, HOATZ, HOMER3, HOXB2, HOXB5, HOXB7, HOXB8, HPN, HS3ST1, HSBP1L1, HSD11B2, IGSF5, IGSF9, IL36R, ILDR1, ISM2, ITGB6, JHY, JPH1, KATNB1, KCNH3, KCNK6, KCNN2, KDF1, KIF19, KIF1A, KIF24, KIF9, KLC2, KLC3, KLHL32, KMT5C, KRT19, KYNU, LAD1, LAMB3, LAMC2, LARGE2, LCN2, LEAP2, LEKR1, LENG9, LINGO4, LPAR3, LRRC23, LRRC34, LRRC36, LRRC46, LRRIQ1, LTF, MAD2L1, MAGEF1, MAGIX, MAK, MAP3K19, MAP3K9, MAPK15, MARVELD3, MDH1B, MDK, MED22, MEST, MFSD6L, MICOS13, MIEF2, MIER2, MISP3, MLF1, MMACHC, MMP15, MOK, MORN3, MRPL14, MRPS34, MUC16, MVB12A, MYB, MYCL, MYH14, MYO15B, N4BP3, NAA38, NDUFA1, NDUFA2, NDUFB1, NDUFS6, NDUFS8, NKX3-1, NME9, NUDT17, NUP62CL, OBSCN, ODAD2, ODAM, OGDHL, OGFOD3, OSCP1, OTC, OVOL2, PAQR5, PEBP4, PEMT, PEX16, PGAP6, PHETA1, PHGDH, PHOSPHO2, PICK1, PIH1D2, PIWIL4, PKD1L3, PKP3, PLEKHG7, PLLP, PLXNB3, PNKP, PNMA3, POLR3H, PPP1R13L, PPP1R36, PRADC1, PRAG1, PROM2, PRR15, PRR15L, PRR18, PRR29, PRSS12, PRSS8, PTGES2, PTPRN2, QPCTL, RAB19, RAB25, RAB36, RAB3B, RAPGEFL1, RASEF, RASSF7, REEP4, REEP6, RGL3, RGS9, RHBDL2, RIBC2, RIIAD1, RIPK4, RNF186, RNF212B, RNF32, ROGDI, ROPN1L, RPH3AL, RSPH3, RSPH4A, RSPH9, S100A14, S100G, SACK1B, SACK1F, SACK1G, SACK1H, SAMD11, SAMD15, SAXO2, SCEL, SCG5, SCNN1B, SCNN1G, SEMA3E, SERINC2, SGPP2, SH2D4A, SHF, SHROOM1, SIRT7, SLC24A2, SLC35G1, SLC37A1, SLC48A1, SLC4A8, SLC6A20, SLC9A2, SLC9A4, SLCO4A1, SLCO5A1, SMIM8, SNTN, SOWAHA, SPA17, SPACA9, SPAG17, SPAG8, SPATA17, SPINT1, SPIRE2, SPTBN2, ST14, ST6GALNAC2, STK33, STMND1, STPG1, SVIP, SYNE4, SYT17, SYTL1, TAAR1, TCP11, TDRD9, TEKT1, TFEB, TJP3, TKFC, TLE2, TM7SF2, TMC4, TMEM125, TMEM134, TMEM139, TMEM171, TMEM216, TMEM231, TMEM232, TMEM238, TMEM38B, TMEM53, TMPRSS2, TMUB1, TNK1, TPRN, TRADD, TRAPPC1, TSGA10, TSPAN1, TSPAN15, TSPAN33, TSTD1, TTC12, TTC21A, TTC29, TTLL6, TYRO3, UBXN11, UGT8, USP43, VEPH1, VOPP1, VSTM5, VWA3A, VWA3B, WDR31, WDR93, WFDC2, WWC1, YBEY, ZBBX, ZBTB42, ZNF581, ZNF750, ZSWIM4
